Paper: PMC11257197
Gene lists read by software from the paper's tables and supplementary files (Rummagene). Names were converted to human gene symbols, whatever the organism studied; row order is not kept.

Column: RPS-19-287.nxml-Table_1-Gene_ID
Genes (19): MYBL2, BUB1, CDCA8, CDCA5, KIF23, AURKB, AURKA, TPX2, BIRC5, FOXM1, EXO1, RAD51, KIF14, CDC20, CCNB2, PLK1, KIF4A, CENPA, CDC45

Column: RPS-19-287.nxml-Table_S2-Ensemble_ID; RPS-19-287.nxml-Table_S2-Gene_symbol
Genes (88): SHOX2, CDC6, CENPA, PLIN1, CAB39L, AGFG2, CTHRC1, COL13A1, SH3BGRL2, GPRIN1, BIRC5, HOXD11, C6, MPC1, HJURP, C1QTNF6, MMP9, NRG2, MMP11, CA9, MYBL2, AQP7, SMR3B, TRARG1, LOXL2, EDN3, CRISP3, PLIN4, LBX2, ZIC2, HMGCS2, CEP55, HOXC11, ZIC5, AUNIP, NETO2, ETFDH, GYS2, NFIX, HOXC8, TMEM132C, CIDEC, KIF18B, SUCLG2, PKMYT1, KRT40, PLK1, DLG2, EME1, ASPA, MFAP2, HOXC6, NUCB2, MYOC, STC2, ADIPOQ, SPAG5, KIF14, CDC45, COL4A1, UBE2C, ADH1B, GPD1, COLGALT1, KIF2C, CDCA3, KIF4A, FAM107A, AURKA, COL4A2, ADH4, TNMD, TPX2, NDRG2, ORC6, ADAM12, CLEC3B, GTSE1, CDCA5, FOXM1, GPD1L, EXO1, ESM1, HOXA10, UBL3, IL11, HSD17B6, HOXC9
